Paper: PMC12512340
Source: Rummagene, which extracts columns of genes from supplementary tables. Genes are given as human symbols even where the study used another organism, and not in the table's order.

Column: CAM4-14-e71289.nxml-TABLE_3-IHC_markers
Genes (8): AR, CDKN2A, CDX2, GATA3, INSM1, KRT7, TP53, TRPS1
